Source: Rummagene, which extracts columns of genes from supplementary tables. Genes are given as human symbols even where the study used another organism, and not in the table's order.

Genes (7): ANXA2, CD68, CD9, GPNMB, LGALS3, SPP1, TREM2
Column: JCTH-14-912-s004.docx-0-Antibodies

Genes (8): ANXA2, CD9, GAPDH, GPNMB, LGALS1, LGALS3, SPP1, TREM2
Column: JCTH-14-912-s005.docx-0-Primer

Genes (7): ANXA2, CD9, GPNMB, LGALS1, LGALS3, SPP1, TREM2
Column: JCTH-14-912-s006.docx-0-Primer

Genes (8): ANXA2, CD9, GPNMB, LGALS1, LGALS3, PLGRKT, SPP1, TREM2
Column: JCTH-14-912-s009.docx-0-Unnamed_0

Paper: PMC13655729
